Paper: PMC4482623 (part 33 of 41)
Source: Rummagene, which extracts columns of genes from supplementary tables. Genes are given as human symbols even where the study used another organism, and not in the table's order.

Column: pone.0130743.s007.xls-Top_15-Unnamed_5
Genes (2408): AATF ABCC1 ABCF1 ABRAXAS1 ABRAXAS2 ABT1 ACAD9 ACAT2 ACBD6 ACD ACO2 ACP1 ACTL6A ACTL6B ACTN4 ACTR5 ACTR8 ADAM10 ADAP1 ADAR ADARB1 ADD3 ADH5 ADNP ADNP2 ADRB2 ADRM1 AEBP2 AFF1 AFF4 AGAP3 AGFG1 AGPAT5 AHNAK AICDA AKAP11 AKAP17A AKAP8L AKIRIN2 AKT3 ALAS1 ALDH1B1 ALG2 ALKBH5 ANAPC16 ANGPT2 ANKHD1 ANKRD11 ANKRD12 ANKRD17 ANKRD28 ANKRD37 ANKRD6 ANKS1A ANLN ANP32A ANP32B ANP32E ANXA1 ANXA11 AP1AR AP5Z1 APBB1 APBB2 APEH APEX1 APEX2 API5 APLP2 APOBEC3C APOBEC3F APPBP2 AQR AR ARFGAP2 ARGLU1 ARID1A ARID1B ARID2 ARID3A ARID3B ARID4A ARID4B ARID5A ARID5B ARIH2 ARL2 ARL2BP ARL3 ARL4D ARL6IP4 ARNT ARPP19 ARVCF ASB9 ASCC1 ASCC3 ASF1B ASH1L ASH2L ASPM ASRGL1 ASXL1 ASXL2 ATAD2 ATAD5 ATE1 ATF1 ATF2 ATF3 ATF4 ATF5 ATF6 ATF6B ATF7 ATF7IP ATM ATN1 ATP1A3 ATP2A3 ATP6V0A1 ATR ATRIP ATRX ATXN1 ATXN2 ATXN2L ATXN3 AUP1 AURKAIP1 AURKC AXIN2 BABAM2 BACH1 BACH2 BAG1 BAP1 BARD1 BARX1 BASP1 BAZ1A BAZ1B BAZ2A BAZ2B BBS1 BCAS2 BCCIP BCL11A BCL11B BCL3 BCL6 BCLAF1 BCOR BCORL1 BECN1 BET1L BEX1 BEX2 BHLHE40 BIRC7 BLM BLZF1 BMAL1 BMI1 BMS1 BNIP1 BNIP3 BNIP3L BOK BOP1 BPTF BRCA1 BRCA2 BRCC3 BRD1 BRD2 BRD3 BRD4 BRD7 BRD8 BRDT BRF1 BRF2 BRIP1 BRIX1 BRMS1 BRMS1L BRPF1 BRSK1 BRWD1 BTAF1 BTBD10 BTF3 BTG1 BUD23 BUD31 BYSL C1D CABIN1 CACNA1A CACYBP CALCOCO2 CAMK1 CAMKK2 CAND1 CAND2 CAPN2 CASP14 CASP8AP2 CBFA2T3 CBFB CBLC CBX1 CBX3 CBX4 CBX5 CBX6 CCAR1 CCAR2 CCDC86 CCDC91 CCHCR1 CCNA2 CCNC CCND3 CCNDBP1 CCNF CCNG1 CCNT1 CCNY CD2AP CD79B CDC34 CDC42SE2 CDC45 CDC5L CDC7 CDC73 CDCA2 CDCA4 CDCA7L CDK11A CDK12 CDK13 CDK20 CDK7 CDK9 CDKN1C CDKN2AIP CDR2 CDV3 CDYL CEBPB CEBPD CEBPG CEBPZ CECR2 CELF1 CELF2 CENPB CENPV CENPW CEP162 CEP350 CEP97 CEPT1 CFL1 CFL2 CGGBP1 CHAF1B CHCHD3 CHD1 CHD1L CHD2 CHD3 CHD4 CHD6 CHD7 CHD8 CHD9 CHEK2 CHFR CHMP1A CHRAC1 CHTF18 CHTF8 CIAPIN1 CIB1 CIRBP CIZ1 CKS1B CLCC1 CLIC1 CLIC2 CLK1 CLK3 CLN3 CLP1 CLSPN CLSTN1 CMAS CMTR1 COASY COIL COMMD1 COMMD5 COMMD6 COPS2 COPS3 COPS4 COPS5 COPS6 COPS7A COPS7B COPS8 COTL1 CPE CPNE1 CPS1 CPSF1 CPSF2 CPSF3 CPSF4 CPSF6 CPSF7 CRABP2 CRBN CREB1 CREB3L2 CREB5 CREBBP CREBZF CREM CRNKL1 CRTC1 CRTC2 CRY1 CRY2 CSE1L CSRP1 CSRP2 CSTA CSTB CSTF1 CSTF2 CSTF2T CSTF3 CTBP2 CTCF CTDP1 CTDSP1 CTDSP2 CTDSPL CTNNBL1 CTR9 CTSA CTSB CTSL CUEDC2 CUL3 CUL4B CUTC CWC22 CWC27 CXADR DAB2 DACH1 DAG1 DAP3 DAPK3 DARS2 DAZAP1 DAZAP2 DAZL DCAF1 DCAF13 DCAF17 DCAF6 DCAF7 DCLRE1A DCLRE1B DDB1 DDB2 DDIT3 DDX1 DDX11 DDX17 DDX18 DDX19A DDX19B DDX21 DDX23 DDX24 DDX27 DDX31 DDX3X DDX3Y DDX4 DDX41 DDX42 DDX46 DDX47 DDX5 DDX50 DDX51 DDX52 DDX53 DDX54 DDX56 DECR1 DEDD DEK DENND4A DEPDC1 DESI1 DHRS2 DHX15 DHX16 DHX33 DHX36 DHX38 DHX8 DHX9 DIDO1 DIP2A DIP2B DKC1 DLD DLGAP5 DLST DLX2 DMAP1 DNA2 DNAJB1 DNAJB11 DNAJB4 DNAJB6 DNAJB9 DNAJC7 DNAJC8 DNMT1 DNMT3A DNMT3B DNTT DNTTIP1 DNTTIP2 DONSON DPF2 DPH1 DPP8 DPY30 DR1 DRAP1 DRG1 DTD1 DTL DTX2 DTX3L DUSP1 DUSP11 DUSP22 DUSP4 DUSP5 DUT DYRK1A DYRK1B DYRK2 E2F1 E2F4 E2F5 E2F6 EAPP EBNA1BP2 ECD ECPAS EDF1 EDNRA EDNRB EED EEF1A2 EEFSEC EFNB1 EFTUD2 EGFR EGR2 EHMT1 EHMT2 EI24 EID2 EIF1AD EIF3L EIF6 ELAC2 ELF1 ELF2 ELF3 ELF4 ELK1 ELK3 ELL ELL2 ELOA ELP1 ELP2 ELP3 ELP4 EMD EMG1 ENC1 ENSA ENY2 EP300 EP400 EPB41 EPB41L2 EPC2 EPN1 EPN3 EPS15L1 ERBB2 ERBIN ERCC1 ERCC2 ERCC3 ERCC4 ERCC5 ERCC6 ERCC8 ERF ERG ERI1 ERN1 ESCO2 ESD ESF1 ESR1 ESR2 ESRP1 ESRP2 ESRRA ESRRB ESRRG ESS2 ETHE1 ETS1 ETS2 ETV1 ETV3 ETV4 ETV5 ETV6 EWSR1 EXO1 EXOC8 EXOSC10 EYA1 EZH1 EZH2 FAM120B FAM50A FAN1 FANCA FANCD2 FANCE FANCF FANCG FANCI FANCL FANCM FASLG FBL FBLL1 FBXO11 FBXO22 FBXO25 FBXO3 FBXO32 FBXO38 FBXO7 FBXO8 FEM1B FEN1 FGFR2 FGFR4 FHL2 FHL3 FHOD1 FIBP FIGNL1 FIP1L1 FKBP3 FKBP5 FKBPL FLI1 FLII FLT1 FLYWCH1 FMR1 FNBP4 FOSL2 FOXC1 FOXM1 FOXN2 FOXP3 FOXP4 FRG1 FSD1 FSTL3 FTSJ3 FUBP1 FUBP3 FUS FXR1 FYRD1 FYTTD1 GABPA GABPB1 GABRB1 GADD45A GADD45B GADD45GIP1 GAR1 GATA1 GATA3 GATAD2A GATAD2B GCM1 GEN1 GET1 GET3 GFI1 GHR GINS3 GINS4 GLE1 GLI2 GLIS2 GLYR1 GM2A GMEB1 GNAI1 GNAQ GNL2 GNL3 GNL3L GNPTAB GOLGA3 GON4L GORAB GPKOW GPS1 GPS2 GPSM2 GRK5 GRWD1 GTF2A1 GTF2A2 GTF2B GTF2E1 GTF2E2 GTF2F1 GTF2F2 GTF2H1 GTF2H2 GTF2H3 GTF2H4 GTF2I GTF2IRD1 GTF3C1 GTF3C2 GTF3C3 GTF3C4 GTF3C5 GTPBP10 GTPBP3 GTPBP4 H1-0 H1-1 H1-10 H1-2 H1-3 H1-4 H1-5 H1-6 H2AC1 H2AC11 H2AC13 H2AC14 H2AC15 H2AC16 H2AC17 H2AC18 H2AC19 H2AC20 H2AC21 H2AC25 H2AC4 H2AC6 H2AC7 H2AC8 H2AJ H2AX H2AZ1 H2AZ2 H2BC1 H2BC11 H2BC12 H2BC13 H2BC15 H2BC17 H2BC21 H2BC26 H2BC3 H2BC5 H3-3A H3-3B H3-4 H3-5 H3C1 H3C10 H3C14 H3C15 H3C2 H3C3 H3C4 H3C6 H3C8 H4C1 H4C11 H4C12 H4C13 H4C14 H4C15 H4C16 H4C2 H4C3 H4C4 H4C5 H4C6 H4C8 H4C9 HADHA HAND2 HAT1 HAUS6 HAUS7 HAX1 HBP1 HCFC1 HDAC1 HDAC10 HDAC11 HDAC2 HDAC3 HDAC7 HDGF HDGFL2 HDGFL3 HDLBP HEATR1 HECTD1 HECTD2 HECTD3 HECW1 HECW2 HELLS HELZ HERC2 HERC3 HES1 HEXIM1 HEYL HHEX HIC1 HINT1 HIP1 HIPK1 HIPK2 HIPK3 HIRA HIVEP1 HIVEP2 HJURP HLTF HMG20A HMGA2 HMGB1 HMGB2 HMGB3 HMGN1 HMGN2 HMGN3 HMGN5 HMGXB3 HNRNPA0 HNRNPA1 HNRNPA1L2 HNRNPA2B1 HNRNPA3 HNRNPAB HNRNPC HNRNPCL1 HNRNPDL HNRNPF HNRNPH1 HNRNPH2 HNRNPH3 HNRNPK HNRNPL HNRNPLL HNRNPM HNRNPR HNRNPU HNRNPUL1 HNRNPUL2 HOMEZ HOXA11 HOXA5 HOXA7 HOXA9 HOXB9 HOXC10 HOXC13 HOXC6 HOXD13 HP1BP3 HSBP1 HSF1 HSF2 HSPA2 HSPA4 HSPA4L HSPA5 HSPA9 HSPB8 HSPH1 HTATSF1 HUS1 HUWE1 HYLS1 IBTK ICE2 ID1 ID3 IER3 IFRD1 IFT38 IFT74 IGF2R IK IKZF1 IKZF2 IKZF3 ILF2 ILF3 IMP3 INF2 ING1 ING2 ING3 ING4 ING5 INO80C INTS1 INTS10 INTS11 INTS12 INTS2 INTS3 INTS4 INTS6 INTS7 INTS8 INTS9 INVS IP6K2 IPMK IPO11 IPO13 IPO4 IPO5 IPO7 IPO8 IPO9 IQGAP1 IRAK3 IRF2BP1 IRF2BP2 ISL2 ITPR3 IVNS1ABP IWS1 JADE1 JAZF1 JDP2 JMJD1C JMJD6 JPT1 JUNB JUND KANSL1 KAT2A KAT2B KATNA1 KCNH2 KCTD10 KCTD13 KDM1A KDM1B KDM2A KDM2B KDM3A KDM3B KDM4A KDM4B KDM4C KDM5A KDM5B KDM5C KDM5D KDM6A KDM6B KDR KEAP1 KHDRBS1 KHDRBS2 KHDRBS3 KIF14 KIF18B KIF1A KIF20A KIF20B KIFC1 KIN KIT KLF1 KLF10 KLF11 KLF13 KLF2 KLF4 KLF5 KLF6 KLF8 KLF9 KLHDC2 KLHL20 KLHL41 KLHL7 KMT2A KMT5A KMT5C KPNA6 KRR1 KRT18 KRT7 KRT8 L3MBTL1 L3MBTL3 LANCL1 LAP3 LAS1L LAT LBR LCORL LDB1 LDOC1 LEF1 LEMD2 LEMD3 LEO1 LGALS1 LGALS7 LIG1 LIG3 LIMD1 LIMK2 LIN37 LIN54 LIN9 LMNB1 LMNB2 LMO2 LMO7 LPP LPXN LRPPRC LRRC59 LRWD1 LTF LTV1 LUC7L LUC7L2 LUC7L3 LUZP1 LYAR MACROH2A1 MACROH2A2 MAD2L1BP MAD2L2 MAEA MAFA MAFG MAFK MAGEA1 MAGEA11 MAGEA2 MAGEA2B MAGEE1 MAGI3 MAGOHB MAK16 MAP2 MAP3K2 MAP7D3 MAPK6 MAPKAPK5 MARCKS MARK2 MASTL MATR3 MAU2 MBD1 MBD3 MBD4 MBIP MBNL1 MBNL2 MBNL3 MCL1 MCM10 MCM2 MCM3 MCM4 MCM5 MCM6 MCRS1 MDC1 MDFI MDH2 MDM4 MDN1 MEAF6 MECP2 MED1 MED10 MED12 MED13 MED13L MED14 MED15 MED16 MED17 MED18 MED20 MED21 MED22 MED23 MED24 MED25 MED27 MED28 MED29 MED30 MED4 MED6 MED7 MED9 MEF2A MEF2C MEF2D METTL1 MEX3B MEX3C MEX3D MGA MGMT MGST3 MIDN MIER1 MINDY3 MKI67 MKNK2 MLF2 MLH1 MLX MNAT1 MORC3 MORC4 MORF4L2 MPG MPHOSPH10 MPHOSPH6 MPHOSPH8 MPHOSPH9 MRE11 MRFAP1 MRM2 MRPL19 MRPL40 MRPS15 MRPS23 MRTFA MRTO4 MSH2 MSH3 MSH4 MSH5 MSH6 MSL3 MSN MSRA MSX1 MSX2 MT1X MTA1 MTA2 MTA3 MTDH MTPAP MTREX MUL1 MUTYH MVP MXD3 MXD4 MXI1 MYB MYBBP1A MYBL1 MYC MYCBP MYCBP2 MYCN MYEF2 MYNN MYOCD MYOD1 MYOF MYOG MYOZ1 MYSM1 N4BP1 NAA10 NAA15 NAA16 NAA20 NAA38 NABP1 NACA NACAD NACC1 NAF1 NANOG NAP1L1 NAP1L4 NAP1L5 NARF NASP NAT10 NAT14 NBN NCAPD3 NCAPG2 NCAPH2 NCOA1 NCOA2 NCOA3 NCOA4 NCOA5 NCOA6 NCOR1 NCOR2 NDUFA13 NDUFAF3 NDUFV3 NECAB3 NEDD8 NEDD9 NEIL2 NEIL3 NEK1 NELFA NELFB NELFCD NELFE NF1 NF2 NFATC2IP NFE2L1 NFE2L3 NFIB NFIC NFIL3 NFRKB NFX1 NFXL1 NFYA NFYB NFYC NGDN NHERF2 NHLRC1 NHP2 NIFK NIP7 NIPBL NKRF NKX3-2 NLE1 NLK NMD3 NMI NOB1 NOC2L NOC3L NOC4L NOL10 NOL11 NOL6 NOL7 NOL9 NOLC1 NOM1 NONO NOP10 NOP14 NOP16 NOP2 NOP53 NOP56 NOP58 NOTCH2 NPAT NPM3 NQO2 NR0B1 NR0B2 NR1D1 NR1D2 NR1H3 NR1I2 NR2C1 NR2F1 NR2F2 NR2F6 NR3C2 NR4A1 NR5A1 NRBP1 NRF1 NRIP1 NSA2 NSD1 NSD2 NSD3 NSFL1C NSMCE1 NSMCE2 NSMCE3 NSMCE4A NSUN2 NTHL1 NTMT1 NTRK1 NUAK1 NUB1 NUBP2 NUCKS1 NUCLEOLIN NUDCD1 NUDT21 NUFIP2 NUMB NUP153 NUP155 NUP188 NUP205 NUP210 NUP35 NUP50 NUP54 NUP58 NUP62 NUP62CL NUP93 NUSAP1 NVL NXT1 NXT2 OGA OGFOD1 OGFR OIP5 OLA1 OSBPL1A OTUD7B P3H1 P3H4 PA2G4 PABPC4 PABPN1 PAF1 PALLD PAPOLA PARK7 PARP1 PARP10 PARP12 PARP14 PARP16 PARP2 PARP3 PARP4 PASK PAWR PAX3 PAX7 PBRM1 PBX1 PCBP1 PCF11 PCGF1 PCGF2 PCGF3 PCGF5 PCGF6 PCLAF PCNA PCNP PDCD2 PDCD5 PDCD7 PDE4DIP PDGFRA PDGFRB PDLIM1 PDLIM2 PEG10 PELO PELP1 PER1 PER2 PES1 PEX14 PFN1 PGR PGRMC1 PHB1 PHB2 PHC2 PHF1 PHF10 PHF12 PHF2 PHF20 PHF3 PHF5A PHF6 PHF7 PHF8 PHIP PHLDA1 PHTF2 PIAS1 PIAS2 PIAS3 PIAS4 PICALM PIGH PIM1 PIN1 PIN4 PINX1 PIP4K2C PISD PITRM1 PIWIL4 PKD1 PKMYT1 PKN1 PKN2 PKP1 PKP2 PLAGL1 PLEKHA1 PLEKHA7 PLEKHO1 PLK3 PLRG1 PLXNA1 PMS1 PMS2 PNKP PNMA1 PNMA2 PNN PNO1 PNRC2 POGK POGZ POLA1 POLA2 POLB POLD1 POLD2 POLD3 POLD4 POLDIP3 POLE POLE2 POLE3 POLE4 POLH POLI POLK POLR1A POLR1B POLR1C POLR1D POLR1E POLR2A POLR2B POLR2C POLR2D POLR2E POLR2F POLR2G POLR2H POLR2J POLR2L POLR3A POLR3B POLR3C POLR3D POLR3E POLR3F POLR3G POLR3H POM121 PON2 POP1 POP4 POP7 POT1 POU2F1 POU2F2 POU3F2 PPAN PPAN-P2RY11 PPHLN1 PPID PPIE PPIH PPIL1 PPIL2 PPIL3 PPIL4 PPL PPM1D PPM1G PPP1R10 PPP1R12A PPP1R13B PPP1R13L PPP1R7 PPP1R8 PPP1R9B PPP2R3B PPP2R5A PPP2R5C PPP4C PPP4R2 PPP4R3A PPP4R3B PPP6R1 PPP6R3 PPRC1 PQBP1 PRAME PRC1 PRDM16 PRDM4 PREB PREP PRIM1 PRIM2 PRKD2 PRKD3 PRKDC PRP4K PRPF18 PRPF19 PRPF3 PRPF31 PRPF38A PRPF39 PRPF4 PRPF40A PRPF6 PRPF8 PRSS23 PRUNE1 PRUNE2 PSEN1 PSME3IP1 PSPC1 PTAFR PTBP1 PTBP2 PTGS2 PTK6 PTMS PTOV1 PTPA PTPN13 PTPN14 PTPN2 PTPN22 PTPN23 PTPRE PTTG1IP PUF60 PUM3 PURA PURB PURG PUS1 PVR PWP1 PWP2 PYM1 QKI QSOX2 QTRT1 RAB3GAP1 RACK1 RAD1 RAD17 RAD18 RAD23A RAD23B RAD50 RAD51 RAD51C RAD54B RAD54L RAD54L2 RAD9A RAE1 RAG1 RAG2 RAI1 RAI14 RALY RANBP1 RANBP3 RANBP6 RANGRF RARA RARG RASSF1 RASSF2 RAVER1 RB1 RBBP4 RBBP5 RBBP6 RBBP7 RBBP8 RBBP9 RBFOX1 RBL1 RBL2 RBM10 RBM12 RBM14 RBM15 RBM17 RBM19 RBM22 RBM23 RBM25 RBM28 RBM3 RBM34 RBM39 RBM4 RBM42 RBM45 RBM47 RBM4B RBM6 RBMS1 RBMX RBMXL2 RCAN1 RCBTB1 RCC1 RCHY1 RCL1 RCOR1 RCOR3 RDM1 RECQL RECQL4 RECQL5 RERE RETSAT REV1 REV3L REXO2 REXO4 RFC1 RFC2 RFC3 RFC4 RFC5 RFWD3 RFXANK RGS10 RGS12 RGS17 RGS20 RIDA RIF1 RING1 RLF RLIM RMDN3 RMI1 RNF10 RNF11 RNF111 RNF13 RNF130 RNF14 RNF168 RNF169 RNF187 RNF2 RNF20 RNF212 RNF216 RNF4 RNF40 RNF43 RNF6 RNF7 RNF8 RNGTT RNMT RO60 RORA RPA1 RPA2 RPA3 RPAP1 RPF2 RPN2 RPP14 RPP30 RPP38 RPRD1A RPRD1B RPRD2 RPS19BP1 RPS27L RPS6KA4 RPS6KA5 RRAGA RRAGB RRAGC RREB1 RRM2B RRN3 RRP1 RRP12 RRP15 RRP9 RRS1 RSBN1 RSBN1L RSF1 RSL1D1 RSL24D1 RTCA RTEL1 RTF1 RTN4 RUFY2 RUNX1 RUNX1T1 RUNX2 RUNX3 RUSC1 RUVBL1 RUVBL2 RWDD3 RXRA RXRB RXRG RYBP RYK S100A11 S100A4 S100P S100PBP SACS SAE1 SAFB SAFB2 SALL1 SALL2 SALL3 SALL4 SAMD4B SAMHD1 SAP18 SAP30 SAP30BP SARNP SART3 SATB1 SATB2 SBDS SBF1 SCAND1 SCAPER SCP2 SDAD1 SDHAF2 SENP1 SENP3 SERBP1 SERTAD2 SESN1 SESN2 SESN3 SETD1A SETD2 SETD3 SETD6 SETD7 SETDB1 SETX SF1 SF3A1 SF3A2 SF3A3 SF3B1 SF3B2 SF3B3 SF3B4 SF3B5 SFPQ SGF29 SH2D4A SH3BGRL SH3BGRL2 SH3BP4 SH3GLB2 SHOC2 SHPRH SIK2 SIN3A SIN3B SINHCAF SIRT1 SIRT2 SIRT6 SIRT7 SIT1 SIVA1 SIX1 SIX6 SKI SKIC2 SKIC3 SKIC8 SKIL SLC11A2 SLC25A10 SLC25A22 SLC25A26 SLC2A1 SLC30A5 SLC30A9 SLC4A1AP SLF1 SLFN11 SLFN5 SLTM SLU7 SMAP2 SMARCA1 SMARCA2 SMARCA4 SMARCA5 SMARCAD1 SMARCAL1 SMARCB1 SMARCC1 SMARCC2 SMARCD1 SMARCD2 SMARCD3 SMARCE1 SMC5 SMC6 SMCHD1 SMNDC1 SMU1 SMUG1 SMYD3 SNAI1 SNAP23 SNAP29 SNAPC1 SNAPC3 SNAPC4 SNCAIP SND1 SNIP1 SNRNP200 SNRNP25 SNRNP40 SNRNP48 SNRNP70 SNRPA SNRPA1 SNRPB2 SNRPC SNU13 SNW1 SNX6 SON SORT1 SOX10 SOX6 SOX8 SOX9 SP1 SP100 SP3 SP4 SPAG5 SPATA2 SPATS2L SPEN SPIN1 SPOP SPRED1 SRA1 SRCAP SRFBP1 SRPK1 SRPK2 SRRM2 SRRT SRSF1 SRSF10 SRSF11 SRSF2 SRSF3 SRSF4 SRSF5 SRSF6 SRSF7 SRSF8 SRSF9 SSB SSBP3 SSRP1 SSU72 SSX2IP STAMBP STAU2 STIP1 STK17A STK33 STK35 STK38 STK38L STK39 STN1 STRBP STRIP1 STRN3 STX5 STXBP4 SUB1 SUFU SUGP1 SUGP2 SUMO1 SUMO2 SUMO3 SUMO4 SUPT16H SUPT4H1 SUPT5H SUPT6H SUPV3L1 SURF6 SUV39H1 SUZ12 SVIL SWAP70 SYAP1 SYF2 SYMPK SYNCRIP SYNE1 SYNE2 SYNPO2 SYTL2 SYTL4 SYVN1 TACC1 TACC2 TADA1 TADA2B TAF1 TAF13 TAF15 TAF1A TAF1B TAF1C TAF1L TAF2 TAF5L TAF6 TAF6L TAF7 TAF9 TAF9B TAL1 TAOK2 TARBP1 TARDBP TBCA TBL1XR1 TBL3 TBP TBPL1 TBX6 TCEA1 TCEA2 TCEAL1 TCEAL2 TCEAL4 TCEAL8 TCERG1 TCF12 TCF20 TCF25 TCF3 TCF4 TCF7L1 TCF7L2 TCOF1 TDG TDP1 TDP2 TEAD1 TEAD2 TEAD3 TEAD4 TELO2 TEP1 TERF1 TERF2 TERF2IP TERT TEX10 TFAP2A TFAP2B TFAP2C TFAP4 TFCP2 TFDP1 TFDP2 TFIP11 TGFB1 TGFB1I1 THAP11 THAP12 THAP5 THOC1 THOC2 THOC3 THOC6 THOC7 THRAP3 THYN1 TIA1 TIAL1 TIMELESS TIMM50 TINF2 TIPIN TLE2 TLE3 TLE4 TLE5 TLK1 TLK2 TMBIM6 TMEM109 TMEM115 TMEM38B TMEM43 TMEM97 TMF1 TMPO TNFAIP1 TNFRSF1A TNFRSF1B TNIK TNIP1 TNK2 TNKS TNKS2 TNPO2 TNPO3 TOE1 TOP1 TOP2A TOP3A TOPBP1 TOPORS TOR1A TOR1AIP1 TOR1AIP2 TOX2 TP53BP1 TP53BP2 TP53RK TPR TPT1 TPX2 TRA2A TRA2B TRAF4 TRAPPC2 TRERF1 TRIB1 TRIB2 TRIM11 TRIM16 TRIM21 TRIM22 TRIM23 TRIM27 TRIM28 TRIM32 TRIM33 TRIM41 TRIM45 TRIM47 TRIM5 TRIM63 TRIM68 TRIOBP TRIP11 TRIP12 TRIP13 TRIP4 TRIP6 TRMT10C TRMT6 TRMT61A TRNAU1AP TRO TRRAP TSC22D1 TSEN34 TSEN54 TSFM TSG101 TSHZ3 TSN TSNAX TSPY1 TSPYL1 TSPYL2 TSPYL4 TSPYL5 TSR1 TTC3 TTC5 TTF1 TTF2 TTLL5 TUBD1 TULP3 TUT4 TXN2 TXNDC9 TXNL1 TXNL4A TXNL4B TYRO3 U2AF1 U2AF1L4 U2AF2 UBA2 UBA3 UBA5 UBASH3B UBD UBE2B UBE2E3 UBE2I UBE2L3 UBE2S UBE2T UBE2V2 UBE2W UBE2Z UBE3C UBE4B UBLCP1 UBN2 UBOX5 UBQLN1 UBQLN2 UBR2 UBR4 UBR5 UBTF UBXN1 UBXN4 UBXN6 UCHL3 UFM1 UHMK1 UHRF1 UHRF2 UIMC1 UNC45A UNG URB1 URGCP USF1 USF2 USP1 USP10 USP11 USP15 USP16 USP2 USP21 USP22 USP25 USP28 USP3 USP36 USP37 USP39 USP4 UTP11 UTP14A UTP15 UTP18 UTP20 UTP23 UTP3 UTP4 UTP6 UTRN VDR VEZF1 VEZT VIRMA VPS26C VPS37A VRK2 VRK3 WAC WBP11 WBP4 WDFY3 WDHD1 WDR12 WDR13 WDR18 WDR26 WDR3 WDR33 WDR36 WDR4 WDR43 WDR48 WDR5 WDR55 WDR62 WDR74 WDR82 WDR83 WEE1 WIZ WRAP53 WRN WRNIP1 WTAP WWP2 XAB2 XBP1 XPC XPO4 XPO6 XPO7 XPOT XRCC1 XRCC2 XRCC5 XRCC6 XRN2 YAF2 YBX1 YBX2 YBX3 YEATS2 YEATS4 YLPM1 YTHDC1 YY1 YY1AP1 ZBED1 ZBTB1 ZBTB10 ZBTB11 ZBTB14 ZBTB16 ZBTB17 ZBTB18 ZBTB2 ZBTB25 ZBTB33 ZBTB35 ZBTB38 ZBTB39 ZBTB40 ZBTB41 ZBTB46 ZBTB5 ZBTB7B ZBTB9 ZC3H12A ZC3H14 ZC3H15 ZC3H18 ZC3H3 ZC3H7A ZC3H7B ZC3HAV1 ZC3HC1 ZCCHC7 ZCCHC8 ZCRB1 ZEB2 ZFAND2A ZFHX3 ZFHX4 ZFP1 ZFP14 ZFP28 ZFP36L2 ZFP42 ZFP91 ZFR ZFTRAF1 ZFY ZHX1 ZIC2 ZKSCAN1 ZKSCAN7 ZMAT2 ZMIZ1 ZMYM1 ZMYM3 ZMYND8 ZNF107 ZNF12 ZNF121 ZNF124 ZNF135 ZNF136 ZNF14 ZNF141 ZNF146 ZNF148 ZNF175 ZNF184 ZNF195 ZNF197 ZNF200 ZNF207 ZNF217 ZNF226 ZNF24 ZNF248 ZNF256 ZNF264 ZNF277 ZNF28 ZNF280C ZNF280D ZNF281 ZNF282 ZNF287 ZNF3 ZNF317 ZNF318 ZNF324B ZNF326 ZNF331 ZNF346 ZNF350 ZNF354A ZNF382 ZNF384 ZNF407 ZNF410 ZNF420 ZNF426 ZNF431 ZNF439 ZNF440 ZNF445 ZNF449 ZNF45 ZNF451 ZNF460 ZNF471 ZNF473 ZNF480 ZNF483 ZNF484 ZNF490 ZNF496 ZNF512 ZNF518A ZNF518B ZNF528 ZNF529 ZNF532 ZNF536 ZNF540 ZNF543 ZNF546 ZNF551 ZNF554 ZNF557 ZNF559 ZNF566 ZNF568 ZNF571 ZNF573 ZNF593 ZNF606 ZNF609 ZNF610 ZNF611 ZNF622 ZNF624 ZNF625 ZNF638 ZNF639 ZNF644 ZNF646 ZNF667 ZNF670 ZNF674 ZNF679 ZNF687 ZNF699 ZNF701 ZNF708 ZNF711 ZNF714 ZNF736 ZNF74 ZNF740 ZNF76 ZNF761 ZNF765 ZNF766 ZNF77 ZNF773 ZNF782 ZNF800 ZNF827 ZNF83 ZNF84 ZNF845 ZNF91 ZPR1 ZRANB1 ZRANB2 ZRANB3 ZSCAN18 ZSCAN32 ZSWIM1 ZSWIM7 ZYX
